Paper: PMC11080891
Source: Rummagene, which extracts columns of genes from supplementary tables. Genes are given as human symbols even where the study used another organism, and not in the table's order.

Column: JEX2-1-e60-s002.xlsx-Top100-Top100_in_Exocarta
Genes (100): SLC3A2 MSN FASN RAB1A PGK1 YWHAH CD81 RAN ANXA6 ACTG1 HSP90AB1 HSPA5 ALB H4C2 HSPA1A H4C1 CD9 RAC1 THBS1 FLNA YWHAZ RAB14 STOM RAB8A CCT5 UBA1 HSP90AA1 CLIC1 MFGE8 ENO1 ATP1A1 LAMP2 AHCY ANXA2 MYH9 RAB5B LDHA ITGA6 LGALS3BP EEF1A1 ANXA4 EEF2 TCP1 PFN1 EHD4 ACTN4 PRDX2 PRDX1 LDHB ACLY GNAI2 VCP FLOT1 GAPDH GNB2 PKM PTGFRN PDCD6IP ANXA1 ALDOA RHOA HSPA8 MVP ANXA5 TUBA1C TUBA1B CCT3 CFL1 RAB5C H4C14 CLTC YWHAE ACTB ITGB1 GDI2 A2M EZR CCT2 ANXA11 CDC42 KPNB1 PPIA TPI1 CD63 GNAS RAB7A ARF1 SDCBP SLC16A1 RAP1B TSG101 TUBA1A RAB5A GNB1 YWHAB YWHAQ BSG TKT YWHAG TFRC

Column: JEX2-1-e60-s002.xlsx-Top100-Top100_in_Vesiclepedia
Genes (100): H4C11 BSG A2M PRDX1 YWHAB TSG101 ANXA5 TPI1 RALA CDC42 GSN ANXA2 ANXA1 FLOT1 YWHAZ RHOA ENO1 EZR GPI CCT8 VCP MSN ACTN4 ANXA6 YWHAG EEF2 RAB5C FN1 SDCBP H4C1 C3 CLTC ALDOA GNB2 SLC3A2 H4C2 EIF4A1 TLN1 EEF1A1 ALB YWHAE KRT1 H4C9 PRDX2 CFL1 CD81 GNB1 RAB7A RAN CAP1 ITGB1 YWHAQ GNAS PKM H4C8 ACTB AHCY RAB10 CCT3 GNAI2 CD9 ANXA11 KPNB1 H4C4 ACLY H4C16 HSPA5 FLNA LGALS3BP KRT10 PPIA H4C6 LDHA HSP90AB1 RAC1 CLIC1 TFRC UBA1 CCT6A LDHB ATP1A1 PFN1 TCP1 PGK1 IQGAP1 ANXA7 MYH9 CCT4 HSPA8 GAPDH GDI2 FASN PDCD6IP ACTN1 RAP1B CCT2 CD63 HSP90AA1 TUBB4B H4C12

Column: JEX2-1-e60-s002.xlsx-Top100-Top100_in_MCF7
Genes (100): PPIA ANXA5 GANAB AARS1 FLNB CSE1L ASS1 LDHA PFN1 YWHAZ FKBP4 ITGA3 CTNNA1 BASP1 ENO3 PRSS23 LGALS3BP ITGB4 CEMIP2 PDCD6IP MIF TUBB4B SLC1A5 PKM PYGB LGALS3 CD55 CCT4 CLU ALDOA IQGAP1 DYNC1H1 EIF4A1 SULF2 TPBG KRT9 COPA GNB2 TPI1 ATP1A1 KRT8 TLN1 FLNA SLC44A2 ANXA2 TUBB CLIC1 PTGFRN HSPA8 PGAM1 HSPA5 MYH9 KRT10 GNB1 HPX NRAS HSPB1 UBA1 HSPG2 CAND1 S100A11 KRT2 TACSTD2 AMIGO2 IGSF8 ITGA6 AGRN GAPDH RACK1 FASN EEF1G PGK1 H4C1 CCT8 KRT18 RPS4X CCT3 MUC5AC CCT2 PLEC FN1 JUP KRT1 ITGB1 HSP90AA1 MVP EEF2 ENO1 VCP CRABP2 GDI1 ACLY HSP90AB1 LAMA5 AHNAK THBS1 UGDH STOM MUC5B KRT19

Column: JEX2-1-e60-s002.xlsx-Top100-Top_100_in_BT-474
Genes (99): ITGA6 AARS1 JUP COPA KRT18 HSPA8 ENO1 CCT6A TUBB GNB1 VCP PGAM1 ILF3 APEX1 MYH9 KRT7 TUBB4B KRT16 PYGB PDCD6 CCT3 CCT5 HSPA5 GAPDH MUC5AC PFN1 PLEC H1-5 PGK1 ANXA5 RPS3 ATIC KRT14 CTPS2 KRT9 USO1 ATP1A1 EIF4A1 WDR1 H4C1 TCP1 YWHAZ FKBP4 HNRNPK HSP90AA1 FASN CCT8 MIF CAND1 CLIC1 HPX ANXA2 EEF1G RPS4X ACLY DSP TRIM28 HSPB1 KRT8 LASP1 CORO1B KRT10 ALDOA UBA1 PDCD6IP EIF6 PRKDC ENO3 FLNA FLNB CCT2 CEMIP2 PPIA ERBB2 DYNC1H1 CTNNA1 CCT7 EEF2 YWHAQ MUC5B RACK1 LDHA XRCC6 AHNAK KRT1 PKM ANXA6 DHX9 DARS1 MVP EPRS1 KRT2 KRT5 CSE1L KRT19 CCT4 TPI1 HSP90AB1 ITGB1

Column: JEX2-1-e60-s002.xlsx-Top100-Top_100_in_MDA-MB-231
Genes (99): NT5E CCT8 S100A11 HSPA5 PXDN VCP CCT2 HSP90B1 PYGL PLEC MMP1 EEF1G FN1 HSP90AA1 HPX FLNB CEMIP2 MUC5AC ITGAV LDHA PRSS23 TUBB4B PGAM1 PLOD1 AHNAK MVP LGALS1 AARS1 ENPP1 ANXA2 HSP90AB1 WDR1 NIBAN2 IQGAP1 DYNC1H1 ITGB1 ALDOA HTRA1 ATP1A1 HSPG2 UBA1 ENO3 CSE1L LAMA5 CLU ITGA3 VIM ANXA1 CCT3 H4C1 LMNA CTPS2 QSOX1 RACK1 MSN TUBB FTL HSPA8 GNB1 PFN1 FASN GAPDH EIF4A1 ACLY MUC5B GANAB KRT1 CAND1 MFGE8 NDRG1 PPIA ENO1 AGRN EDIL3 TLN1 ITGB4 PKM NAMPT PDCD6IP THBS1 CLIC1 ITGA6 LGALS3BP MYH9 MIF COPA CBR1 PGK1 CDCP1 ANXA5 TPI1 YWHAZ KRT10 EEF2 PYGB TNC CD44 FLNA KRT8

Column: JEX2-1-e60-s002.xlsx-Top100-33_common_elements_in_Vesiclepedia_MCF7_BT-474_and_MDA-MB-231
Genes (33): FASN CCT2 CLIC1 HSP90AB1 ENO1 EIF4A1 KRT1 PFN1 ATP1A1 ACLY MYH9 CCT3 ANXA2 FLNA GAPDH YWHAZ PDCD6IP EEF2 CCT8 ALDOA PKM KRT10 HSPA8 UBA1 TPI1 PGK1 VCP PPIA HSP90AA1 TUBB4B ITGB1 GNB1 HSPA5

Column: JEX2-1-e60-s002.xlsx-Top100-29_common_elements_in_Exocarta_MCF7_BT-474_and_MDA-MB-231
Genes (29): PGK1 UBA1 YWHAZ ATP1A1 MYH9 ACLY ITGB1 HSP90AA1 TPI1 EEF2 PDCD6IP GAPDH ANXA2 VCP PPIA GNB1 CLIC1 HSPA8 MVP CCT2 ALDOA PFN1 HSP90AB1 PKM HSPA5 FLNA CCT3 ENO1 FASN
